Paper: PMC9748622
Gene lists read by software from the paper's tables and supplementary files (Rummagene). Names were converted to human gene symbols, whatever the organism studied; row order is not kept.

Column: Table_4.xls-Sheet1-Gene_Symbol
Caption: Click here for additional data file
Genes (99): AFG3L2 ANKRD9 AP1B1 ARF3 ASB8 ATP5F1A ATP5MC3 ATP5PB ATP6V1E1 BCL2L13 BOLA3 BTBD1 BTBD9 CASTOR2 CHCHD3 CHCHD4 CNNM2 COQ9 COX10 COX18 COX5A COX7B COX8A COXFA4 CYB5R3 CYCS DHRSX DLD DNAJC11 EGFR EPHB4 ESRRA GAS2L1 GHITM GNB5 GPI GRPEL1 HADHA IDH3A IMMT KGD4 KIAA0319L KIAA1671 KIF3B KRABD2 LETM1 LITAF LRPAP1 MAEA MAPDA MDH1 MDH2 MFN2 MIEF1 MRPL35 MUL1 NDUFA6 NDUFB5 NDUFS1 NDUFS2 NNT NUCB1 OGDH PACSIN2 PDHA1 PEX26 PGBD5 POLR2C PPARGC1A PSKH1 RAB3A RDH13 RNF14 SDHD SLC25A11 SLC25A17 SLC25A4 SLC30A9 SLC35A4 SMURF1 STARD7 SUCLG1 TCTN3 TMEM127 TMEM129 TMEM161B TMX2 TNRC6B TSPYL5 TXN2 UNC13B UQCC1 UQCR10 UQCRC2 UQCRFS1 VAPB VDAC2 VPS26C ZC3H7B
